Paper: PMC10768252
Source: Rummagene, which extracts columns of genes from supplementary tables. Genes are given as human symbols even where the study used another organism, and not in the table's order.

Column: 12014_2023_9449_MOESM7_ESM.xlsx-Sheet1-Gene_name
Caption: to filter potential poor prognostic biomarkers [19]. Firstly, only proteins identified in more than **7**  Additional file 7: Table 2. List of potential LUAD prognostic biomarkers
Genes (75): AHCY, AKR1B1, APEX1, ARCN1, ARF4, ARHGAP1, BOLA2, CACYBP, CFL1, CLIC1, CMPK1, CNDP2, COPA, COPB1, COPB2, COPG1, CSTB, CTSB, EEF2, EIF4A1, ENO1, ERO1A, FHL2, GAPDH, GDI2, GPI, GSTO1, HDLBP, HMGA1, HSP90AA1, HSP90AB1, ISG15, LDHA, LDHB, MIF, MT2A, NAGK, NAMPT, NANS, NDRG1, NME1, NNMT, NQO1, NUTF2, PAICS, PDXK, PGAM1, PGD, PGK1, PGM1, PKM, PLIN3, PLS3, PNP, PPA1, PTGES3, PYCR1, RAN, RCN3, SERBP1, SET, SHMT2, SSB, STAT1, STMN1, TAGLN2, TALDO1, TBCA, TMSB10, TPI1, TYMP, UBE2L3, UCHL1, UGDH, UGP2
